Paper: PMC9297641 (part 23 of 92)
Source: Rummagene, which extracts columns of genes from supplementary tables. Genes are given as human symbols even where the study used another organism, and not in the table's order.

Column: 12920_2022_1306_MOESM3_ESM.xlsx-GO_gene_sets_used_in_the_GSEA-Unnamed_60
Caption: Additional file 3. GO and KEGG gene sets used in the GSEA
Genes (1972): FKBP1A, KLRC2, MYH9, CHFR, ARHGAP1, WDR33, FANCA, IDH2, CSNK1G3, ATM, DHX38, ERCC3, IL2RG, JUN, COX7C, SPTA1, PRKACA, BMP7, MAPK3, DNAH1, RBBP5, TP53, SLC35B2, NAGPA, SLC37A1, ADAM17, SIRT3, RAB11FIP5, SERPINH1, NTNG1, PDE6G, RAB3A, PDCD4, NEUROD2, CHMP4B, GPM6A, NFKBIE, SOS2, PDE2A, FTO, ARL2BP, MBD4, MAP2, TRAF2, BMP6, TMEM67, OPA1, IGFBP7, TGFB1, KDR, FOXC2, VPS33A, GPC4, METTL3, HTR3D, NDP, PRKCA, PPP1R3E, ADORA2B, COMT, PRKAA1, ANK3, EXOSC1, CDH23, HCLS1, PEX14, PUM2, GALC, BBS12, ESRRB, ABL1, CD209, NOMO2, COL4A1, STAT3, CCL7, POLN, RORC, GSTP1, CREBBP, IFNGR1, MACF1, SOX10, KCNH2, ALDH18A1, NDUFS3, KCNMB1, CEP57, TBPL1, MLYCD, RPS15A, IL4R, LMO3, MTA2, MAP4, CD81, FABP1, HMGA2, TUBB2B, BCL2, FFAR1, SHH, FOXP1, MS4A2, LPIN1, CCR2, KCNJ14, KPNA6, RTN4, BRF2, PSMD9, ZNF276, KIF1B, MTMR14, TESK1, BCCIP, EML3, MKS1, CFLAR, ETS1, SOX8, GATAD2A, GOLGA2, XRCC2, YME1L1, FAM111A, TKTL1, MCM7, POU2AF1, ITGB3BP, NPHP1, NEK9, BCL2L1, COL7A1, GNG2, SLC7A7, DHODH, KCNJ2, CNOT8, CDC23, PIK3R1, TNFRSF10B, CYP8B1, NIPBL, NLRP1, HSPA1A, HTR2C, DKK1, YBX2, AMOT, FANCC, ITGB3, SOD2, GLRX2, FAP, WFDC11, OVGP1, RPUSD3, USP11, WDR19, GALNT2, SLIT2, IL1B, BCAR3, PPP1R15B, CLCF1, PER2, CSK, FTL, PTCHD3, NFKBIA, HS3ST4, CTSH, TSPO, B4GALT7, CYBB, HCN3, P2RY12, DNAH8, UPF3B, PFN4, CHRNA9, ECE1, PLCG2, RBMX, REEP6, VAMP8, TAF1C, CRTAP, PPARD, MFN2, BOP1, SMARCE1, RIPK1, DALRD3, CMKLR1, FAT4, ANAPC1, NLGN4X, P2RY2, BOK, LSS, SMPD2, VCL, NRP1, DNM1L, ANKRD13D, GNB4, BSND, IL6ST, GOLPH3L, STIM2, CCL2, GATA1, CNOT1, SRP54, TBL2, GLS2, MAPKAPK5, UNC5B, TPR, ZFX, TGFBR2, EGR1, SUZ12, RREB1, MAPK8IP3, CSTB, RABIF, CXCL6, MAN1B1, FOXC1, JPH3, HSP90AA1, SMOC1, BAG4, FABP5, APTX, CHMP2B, NUP62, NXN, PTDSS1, GPR101, ORM1, FAM20C, GCNT1, VPS37D, NNT, DUSP21, AGTR2, JMY, SEMA6B, HOXA4, CHEK2, ERCC2, CXCL10, SNRPB, SMAD4, CHSY1, NOX1, PDE4D, TOR1A, ITGAX, SOCS2, RPL30, IRAK4, SAA1, CFI, SPTLC3, DMD, CASQ1, TMEM17, VANGL2, IFT52, SYCP3, DPF2, TCP10L, PAF1, CRLF1, KLRC4, ESR1, MYO10, EPB41L5, RHOC, EIF2S1, JAK3, COBL, ATP1A1, CTLA4, GLT6D1, SNX14, LCN2, SNCA, PSMD12, TNNC2, IRX3, CIITA, GBP1, ATAD2, PLAA, PEX16, CRIM1, NOG, CCR10, EPB41L1, PRMT7, PPP1R9A, FPR1, SLC35C1, MED12, G6PD, JAM2, IL23A, ACSL4, TXNL4A, PLOD1, RNF170, SLC13A1, KIF4A, SEMA4C, ZFAND6, NRAS, SMARCC2, ATP6V1C1, HLA-B, ADARB1, DGKG, BAP1, WDR26, SCN5A, FGFR3, LMNB2, DVL3, IL4, STXBP2, ZDHHC8, COL6A1, BRCA1, MECP2, PEX10, ATP6V0D1, GSK3A, RUNX1, STAC3, ATP2B4, HSPB1, LAS1L, ANXA11, BBS4, PLK3, TFEC, CLIC6, MAGEL2, SOX6, TICAM1, TRIM37, ADRA2A, CALM3, STEEP1, VPS4A, PTAFR, FBP1, LRBA, TCN2, FLT4, RYR1, CHRNG, ATG9A, SLC2A11, RPS27L, UROS, CCBE1, SREBF2, AMMECR1, THG1L, TTYH2, MKRN1, ASCC1, B3GALNT2, FUCA1, HLA-DQB1, CNOT6, CBX4, NTSR1, GPR68, IGF1, CHD7, ACAD11, KTN1, MRAS, PHGDH, GPC6, ADAM18, BRCA2, SP1, AP4E1, RPL35A, CYP2C18, NRCAM, DNAJB13, UCN, WNT3, EGF, SPTBN4, ATRX, GUCY2D, ALOX15, SCNN1B, MAX, TBL1Y, PTPN22, DNASE1L2, HDAC4, SEMA3E, EFNA5, RYR2, GALNS, TPX2, SLC6A11, FNTB, BIN1, RASA1, SREBF1, CACNA1I, COL2A1, ATP13A2, ASXL1, SLC45A3, TGFB3, USP9X, EPHB2, CTDP1, IFT38, AGPAT2, ARG1, MTDH, ALB, HSP90AB1, EHHADH, ERCC5, TRAF7, BRSK2, ANAPC2, TSEN2, CRHR1, PKD2, PNPLA2, BCL11B, LIPA, SACM1L, KIF20A, PLTP, RAB3D, ATP8B1, HSPA5, LRRC8A, CEP55, UNC13A, SPO11, FECH, INPPL1, ATIC, DPH1, RAD23A, DNAJC5, POMP, SCYL1, TNF, DST, LATS1, CEACAM1, NDUFS8, ARRB2, LLGL1, CD55, RPL26, P2RX4, CRB1, ACAT1, SLC39A4, WNT16, NUCLEOLIN, UPB1, FURIN, KLHL12, NF1, SPRED1, WNT1, ELN, SRXN1, FIBP, POMGNT1, AVPR1A, RAB11B, ZMPSTE24, MAP2K4, C1QBP, GSTM2, ETFA, GPR15LG, TMEM107, TULP3, BTK, PDE6A, CASP8, TTC23, BAZ1B, NTN1, RGR, CLEC11A, TRIO, SIGIRR, VAC14, DUS3L, CDC42SE2, PLS3, HERC2, PAK2, LDB3, WAS, PLA2G3, PON2, PIGN, ARHGEF5, ATP6V1E1, MICAL1, ANKRD13C, COG4, EPB41, RARA, NDUFB3, UQCRB, CLCN2, NCK2, RARRES2, PSEN1, IGBP1, CD36, GLRX5, SIRT2, ELAC2, DPYSL3, RBPJ, FLII, PIK3CB, GALNT11, TAS2R39, HINT1, TAC3, CYP3A5, DYNC2LI1, STX16, RPS29, RNASEH1, SAV1, TBK1, APH1A, BMPR2, JAK1, LONP2, CENPF, PHKG2, PDGFB, TRIP4, NDUFA1, BRAF, SERPINE2, MRPS10, ROCK2, OXTR, INHBB, ETV2, SYT3, STOX1, ERCC1, DDI2, ORMDL3, PIGV, SAMD4B, PRKDC, BARD1, COX7B, AKR7A2, COL6A3, CD79B, CEP290, RNF125, ADAMTS16, TRAPPC1, NUP93, DYNC1I2, F11, SORBS2, FBXO5, LRP8, UCHL1, RBM10, RAPGEFL1, MAPK11, SATB2, OAT, ATP8B4, NDUFA8, CRMP1, TRIM34, TAF9, POLR3A, SNRPN, DLG4, CCDC8, POLA1, ALDH7A1, CXCL12, PTPRF, VCP, RIPK4, IQSEC2, L1CAM, PIK3CD, VIP, ITIH4, OVOL2, CDKL5, FBN1, RYK, AP1S2, ATR, JPH2, SYT9, TNNI3K, SDF2L1, BLM, RARG, PSMA1, STK4, SPTBN1, PHF6, HGD, KLK2, TLR7, HLA-DRB1, MSX2, NKAP, SUOX, TWSG1, AUTS2, SGCA, PAX4, TMCC2, STEAP3, RAB33B, RAD51, OR1A2, PSMB7, NAT10, CSNK1A1, MYOT, SEMA3B, COL6A2, TNFSF18, NFIX, DYNC2H1, SIRT1, FBXO31, KCNAB1, FKBP10, ITGA3, DCTN1, MAPK14, HSD11B2, SARS2, FCGR3A, SLC25A22, TAF4, FBXW11, LRP5, TIA1, TRADD, TRAPPC4, TRRAP, FXN, DRD4, NUP107, MCM3AP, KISS1R, FOXP3, BCL10, CEP164, FOXK2, ANKRD27, SCN9A, INS, RAN, CAPZB, MRPL23, TALDO1, NDUFA11, PRPF18, RAF1, EDN1, S100A1, TGFBR1, BCOR, SNX10, SLC17A5, KLRC1, TBL1XR1, CD40LG, PNPLA8, CYFIP2, IL18R1, DSCAM, GLG1, ADIPOQ, SPRY4, GHRL, RHOA, TRIM60, RPL11, POLR3H, IL10, PI4K2B, ENTPD7, INPP5A, LDLR, ITGB1, PDCD1, STIM1, EXOSC9, NUPR1, NPEPPS, RAP1A, TACR3, STX12, NEDD4L, DECR2, DAG1, EVC, GTF2H5, RSAD2, CLCN4, EZH2, TSEN54, RICTOR, RAB3IP, DPM3, TUBB8, KLF4, CALM1, MX2, GLUD1, LEF1, MRPL44, ASAH2, PLA2G10, KCTD6, RFC4, WNT11, RASSF7, PSMD7, CDKL3, MLH1, RAB23, SLC22A6, NSUN2, TMSB4X, MRPS15, ZDHHC1, RPS21, POMT2, CCT6A, NQO1, GLA, SON, CYP2W1, MUC1, POFUT1, UCP2, FCGR2B, POLG2, NANP, ANXA2, CDC6, ISG20, FAS, PADI4, HDAC8, SERPINA1, MS4A1, RHBDF1, PRCC, C3AR1, OBSL1, TOP2A, IFNG, ANK1, CASK, MMP1, FLI1, SCT, GRIN1, TLN1, MYB, GPC3, AFG3L2, EDEM3, EEA1, TNFSF15, GLO1, BCS1L, ATP2B3, PLEK, ZNF620, CDK5RAP2, XRCC4, DVL2, TLR5, CNIH2, GRIA3, IRAK1, ADCYAP1, DNAH5, TMTC3, EIF4G3, MAP1LC3C, PPP1CA, RB1, GLI1, VIL1, GATA4, BUB1B, DRC9, BAD, CLDN5, COL5A1, EEF1A2, MBTPS2, YTHDC2, KIF11, KCNS2, GGA2, MGST3, MRPL27, STK3, PTGDS, ST8SIA3, TNXB, HLA-DRB5, EVC2, KRT6C, SULT1B1, RAPH1, TEC, NDUFS2, CELSR2, NR1D1, TNNI3, PUM1, ATF2, NOTCH1, FBXO7, TRMU, ZNF207, PSMB10, AMIGO1, BMAL1, VPS13A, PTN, USP13, CFH, IRGM, VPS11, TMEM126A, IQGAP3, APLN, TJP2, SERPINB1, HBA2, SMARCAD1, RANBP2, PYGO1, C12orf57, MED25, PDGFRB, CCNT1, BLOC1S3, SORT1, PEX13, NUP98, PRICKLE1, CNOT2, TBCD, GFM1, MAFB, AVP, MRPS9, CRADD, CFHR1, SS18L1, DDA1, PPP1CC, TAF1, FIS1, DVL1, MRAP, VPS26A, AGRP, TTK, CTNND1, TERF2, PTPN2, CCNB1, SH2D1A, SGSH, TAB3, CHMP4C, PPARG, TNPO3, IL13RA1, DLG3, DNAJC8, SLC6A20, ARHGEF19, NOMO1, MAPK9, ZMAT2, AHI1, PTCD2, HPRT1, PEX1, CSPP1, GNB1, ESPN, SRC, MAP3K5, FGD2, MDK, SQSTM1, D2HGDH, TRIM46, AHR, ELK4, C14orf39, CCL3L1, RPS3, YWHAE, COL10A1, POLR1A, PSMC4, SLC25A4, PYCARD, LAMA1, NKX2-8, ECEL1, TNIK, APLP2, KCTD13, ALDH8A1, DAD1, XAF1, KCND1, U2AF1L4, SFRP2, PEX26, GNAI2, FZD2, GABRA6, SENP6, NR2E1, LBR, SELE, GEMIN5, GLI3, WT1, TPM1, SCN3A, YBX1, SMARCD2, PLAUR, RAB6B, RNF185, KRT33A, ARID3A, SLC26A2, TOX, SSTR2, RPL21, SPOP, SLC7A6, EDNRB, ACTB, RASD2, PRKCD, NTF3, NPY2R, PTS, OXSM, KRT9, OR4S1, B3GALT1, RPL5, HIRA, AP1G1, ZBTB7A, MYO1C, PSMC2, IL18, KCNJ10, GATA2, TPCN1, PFN1, TWIST1, PTPN6, APOL1, SMYD2, NDUFB11, PAXIP1, BAX, PPP2R5D, ARSG, SBF1, SESTD1, CNTROB, POLR2F, UQCRFS1, CALM2, GFM2, FBXW7, CHMP5, NEDD4, TARDBP, ERLIN2, SLC11A1, FER, GTPBP3, TNFSF14, EXT1, PTPN11, ABCC6, PPIA, POT1, SHANK3, DTYMK, DLD, PHKA2, HSCB, LIMK1, SCN1B, ATP6V1G2, FGF9, TLR3, NHLRC2, MINK1, SIN3A, SCO1, NDUFA12, CYP26B1, HLA-DOA, NUP37, RAD51C, BMP2, APOA1, P2RX7, TNFRSF1A, CTR9, ACTG1, NUP160, ADAMDEC1, ERBB2, SMAD2, BAK1, HHEX, LSM7, VPS52, HERC1, ACOX2, AP3B1, GUCA2A, ALK, VWCE, OGFOD1, HIPK2, PIK3CA, ITGB2, CIB2, TIMM8B, GCNT2, GNAO1, ITPR1, PARP10, PRDX1, TNNT1, SKIC2, ANXA1, MKKS, SMAD3, TUBB, KRIT1, FOXH1, FGF20, MAPK8, SLC1A4, TMED3, ADNP, RFWD3, SEMA6A, CSTF3, CDH1, RUSC2, ATP1A3, TLR9, BCAS3, DAB2, RELA, TBX3, PHEX, RAD21, SLC22A5, ZFPM1, EDAR, VPS41, STARD3NL, SLC1A7, PTPRO, CTNNA2, STK39, ACACB, TNNT2, SH3KBP1, BBS7, ZCCHC4, PSRC1, PPWD1, CASP5, AKR1B1, TMOD4, PDPK1, RBMXL1, KLHL7, XBP1, NDUFB7, DBN1, MRPL50, EIF2AK1, GNS, ARFGAP3, PLAG1, BAG1, ITGA2, PRKAR1A, TRPS1, GAA, IL17RD, PDE9A, LAMB2, TP53BP1, C5AR1, RFC2, ITGA5, LAMP3, PCM1, ZDHHC7, PLD3, SH3BP1, PFDN2, DMRTA2, SOD1, FIGNL1, TMEM129, FZD5, RRS1, RABGAP1, CDC34, EP300, HTR2A, INSR, FGF18, HSPG2, EDN2, STAT5A, SCARB2, HSD17B12, GCH1, DPM2, PTK2B, ISL1, CENPE, SLC6A4, ICAM1, TBP, ART1, ZNF513, PPP1R3B, TGFBR3, MAP4K4, ATP6V1B1, POU3F4, TTC7A, GPAA1, KCNK4, CA9, LTA, POLR1D, MVK, FASN, PEX7, ATP6V1A, MAPKAP1, HMGB1, DUSP2, ABCB4, MUSK, TRPT1, YY1, EXOSC7, SRF, PEX19, ST3GAL3, PLEKHH2, GABRD, TRPV4, NUP88, ALKBH8, CPLX1, FXR1, PSMD13, PDE6B, TF, FRAS1, RAD23B, RAB38, CYP11B2, TFR2, ARMCX3, SOS1, RAB3GAP1, MSH6, PKLR, CALCR, NF2, DCHS1, EPHB3, SUMO2, MDFI, PARG, FOXE1, USP8, SEH1L, BCL9L, SAMD9, WDR45, POLR2J3, DUSP7, PMAIP1, LMX1B, HPX, PPM1B, NEK1, RAB11A, NPHP3, PSME2, PDK2, GDPD5, TRIB3, PROK2, ZAP70, ERCC8, MAP2K2, XAB2, NR1H2, CFL2, PCDH19, SRCAP, ZNF365, DLL1, CTSK, ANG, ATP6V0D2, FBLN5, SLC6A7, GP1BB, SLFN11, MBNL3, ERCC4, NDUFA9, CD244, PDE7B, ATXN3, NEFH, BRIP1, GAB1, HIPK4, CLASP2, ERC1, FANCE, TFG, POMT1, GYG1, TRPC7, MRPL18, MTM1, EEF2, EPOR, STX11, FTSJ1, ST6GALNAC6, ITGA7, MCM8, NLGN1, RRAS, LSM14A, SULT1A1, GABRB3, JDP2, CDH15, RAB5A, SRPK1, MAPK8IP2, ALG3, HESX1, RHBDF2, DDX6, PPP1R13B, IL27RA, IRF4, CELSR3, NLRP3, ITGAM, IFT140, NCF1, SLC9A1, FES, PLA2G2D, TAOK1, CHRNE, MRPL16, BRD2, GPR150, PIGL, HLA-A, PSMA8, GSN, LARS2, RPL39L, PTX3, LHX1, AKT2, DLST, CHRNA10, OAZ3, MIF, ABCD4, POLR1C, NR0B1, GREM1, COG3, RP9, GAN, FBXW8, COX7A1, SDHD, RPS6, DRC4, ENO1, NDST4, SMARCA2, SNAP29, NGLY1, DGCR2, DHCR7, VASH1, VAMP1, PEX3, SPTB, ROCK1, NCAPG2, POLB, S100A14, IRF6, HRH1, SPIRE2, GABRG2, FGA, KIF5C, AFF4, TRPM4, BACH2, CLEC4C, RAP1B, OGG1, FZR1, IVNS1ABP, RAB27A, BNIPL, DDX11, DOCK1, PSME1, PFN2, MAF, NTRK2, KCTD17, PALLD, CDC42, NCSTN, DARS2, CD9, MYO1D, KIF7, SH2B1, LEPR, TERT, WDR18, RARB, PPT2, CDC27, HDAC1, MEF2C, BGN, VPS37C, RND1, MAPK15, PPFIA1, IDH3B, DUSP18, MMP9, RPLP0, CA2, DDHD1, CCL19, CTTN, ABLIM1, PSAP, ULK3, EIF5A2, SIM1, UBAP1, GDNF, CHST3, SLC16A2, NRBP1, LPP, DHCR24, STX1A, ABCC1, WNT7B, RPL10A, DLGAP4, AIFM1, FYN, RPS24, NBN, SLC39A11, KCNQ1, HRAS, NME1, PRKAG2, CNOT3, LHX4, POLR2J, RORA, USP47, FLNB, SPRED2, ATXN1, CALR, TDRD7, HSD17B1, AK2, KLF9, ITGA4, SLC25A11, TREM2, HOXD13, GNAT2, PSMD11, HS6ST1, RET, LTBP3, LEMD3, MYLK, FASLG, RIF1, SMC3, BUB1, SETBP1, HADHA, GRIK2, ZFYVE27, PSAT1, PDK3, SUPT6H, SERPINB7, FOXF1, HK3, TNFRSF8, MYH11, NUMA1, KRT6A, ERGIC3, MORC2, DCX, BLK, JAK2, PLOD3, MST1, B3GNT4, C4A, ENG, PAK3, FGFRL1, SOX18, BMPR1A, PCMT1, NMB, RPS5, MBD2, VDR, MAP3K7, ZNF335, GBA2, BCL2L12, CCL4, HAAO, DRD3, GNAQ, SIX4, RPS20, ATP7B, TTC19, WDR48, PCCA, APOA2, DNM2, PYCR2, GRIN2A, CCND1, C1S, PRKCZ, B3GALT6, GM2A, SMARCB1, ABHD5, CASP10, TARBP2, KCNN3, HMGCL, POU2F3, STUB1, DTX3L, RALA, ENPP4, WFDC10A, NUP133, SPOCK2, GHITM, EGFR, HMOX1, IL1RAP, IMPDH1, WNT10B, SLC30A8, IFT81, AGRN, COL1A2, CCL8, CNP, FGF2, CBFB, ANGPT1, PRKCI, CHODL, NUDT16L1, PTK2, CXCL3, IL10RA, TGFBRAP1, PCBD1, SASH1, DTNBP1, LZTFL1, PFKFB3, LCK, KLF13, CACNA1A, ALAD, RELN, SLC13A5, CEP135, PRNP, CAV3, PPP3CA, UBE3B, MCEE, NPFF, DIO3, PARK7, COL18A1, ATN1, ATP10B, GADD45A, PSMB9, PKD1, TAL1, DRC2, GAS1, NR2F2, SMO, GNA14, PPAT, APC, OCRL, EVPL, HAVCR2, ABCA2, COQ2, AKT1, APP, IL12RB1, ZDHHC14, NAGLU, DDB1, RAP2A, PKMYT1, MAB21L2, GEMIN4, LEP, CD74, RAB28, PCNA, MOAP1, ITGB4, PDP2, SLC16A9, PSMB2, XRN2, CCM2, ABAT, USP14, MYH7, CUL4A, SPAST, TDRD9, GLB1, CNGA3, PSMA6, TLR4, CHORDC1, FXR2, CDC25C, CNIH3, COG1, IL2RA, IGLL1, CAMK1D, HEY1, CARHSP1, CYP1B1, YY1AP1, PDSS2, GHSR, MSH3, MSR1, USP46, NME4, CPT1A, HYAL2, FAH, SLC16A14, TTN, LMTK2, FUT6, SCN4B, PSMA4, FBXL6, DLG2, PANK2, SFRP1, ITGAL, IL31RA, CTSB, ABCB9, PRMT2, YWHAG, SNX3, BRF1, DDX19A, ZC3HC1, ABCA5, CLDN18, SYT7, SNAP25, STXBP3, NUP210, ARFIP1, CLN8, RAB21, ITGB1BP1, ACD, DAP, MGST1, MMP11, LMOD3, PML, CYP26C1, GPX1, SEPHS2, VAV2, MASP1, SLC9A2, ATP7A, ATAD3A, CAV1, PSMB4, ACTN2, MDM2, BACE1, PGK1, MNAT1, MCM4, DNAJC6, IFNW1, FDFT1, KCNN4, SCP2, ZBTB16, CFAP418, NELL1, ASAH1, PAK1, KCNE3, CCNK, AIRE, SETD3, MEN1, DNAJB9, HADHB, PPP1R12A, CRIPT, ACTR6, ZDHHC3, ATP2A1, PRDX6, HMBS, NUDT16, GNPTAB, UBC, DCC, VPS13B, CNN2, IMPA1, PPHLN1, SNX17, PHYH, S100A8, ELF4, ADSL, ARRB1, OR2A14, BCL3, IGF2R, GAD1, LMOD1, IL6, AZGP1, FUT7, PPOX, IFT172, DYNC1H1, KMO, TCF4, HEY2, MRPS24, IL1RN, HSPA8, ALDH3A2, XYLT1, UNC13D, PHOX2B, CDKN1B, GDF5, CTNNB1, USP24, KIFC3, OR5K1, SMAD7, PDGFA, OASL, COASY, LZTR1, SMARCAL1, ENY2, GNA12, CYSLTR2, ZHX3, BUB3, ACVR1, SKI, KRAS, ARL13B, TSC1, GPS2, PTCH2, SYT15, PRX, HIF1A, GNAS, SERPINI1, ASCL1, PRKACB, CORO1C, TUBGCP2, NPR1, ADRA1A, ZFYVE16, HBEGF, CAPN3, NOTCH2, ERF, ADRA2C, POLR2L, LYZL6, CALCA, B2M, CPNE3, DNAJA1, FOLR1, UBE2A, GAMT, HNF4A, PSMC3, CAV2, RBM4, PAFAH1B1, PRKAR2A, CD19, BBS9, HLA-DRB3, DYRK1A, NFASC, USP22, RFXAP, TAF6, CD2AP, RPL10, FEZ1, DGCR8, FABP4, DEFB124, DEAF1, DNMT3L, ODC1, HDAC9, EXOSC5, POLD1, TNP1, MTX2, TRIAP1, PKHD1, SLC17A7, RPL41, PTRH2, TMEM79, CNTNAP2, BDKRB1, PPP2R1A, SIX5, PPP1CB, SMARCD3, FOXJ1, RERE, PGAM4, CEP192, RPL18, CHN1, ELOVL4, IL6R, BIRC3, ADAR, CYB5R3, SLC25A19, KRT20, VDAC1, PCBD2, SLC38A1, MBD3, CCL5, TUBB3, STK33, PNKP, NFATC3, PRMT1, DNASE1L3, WNT7A, HMGCS2, ZW10, NDUFAF1, WNK2, CLEC7A, ZDHHC12, EHMT1, SDHC, ALDH1A1, NOS3, HDAC10, PPFIA3, SLMAP, ESPNL, MTHFR, INSIG1, PDCD5, AFG2A, GNE, CLSTN1, SUSD2, DMPK, CRY2, NUP214, PEX6, ICOS, PPP1R7, INPP5B, GUCA1A, AXL, SENP7, TMTC4, SNX5, GPSM2, KIT, FREM3, SLC25A42, MYOD1, SF3A2, ABCC9, BBS2, HMGA1, FGB, STK11, NAB2, PPA2, TP53INP1, CASP3, ATG16L2, COX4I2, CYP1A2, EXT2, DHX29, MICAL2, BAG3, RNF113A, HCCS, MX1, GBA1, TRHR, DAZ3, ZCCHC3, DYSF, GATA3, CDK5RAP3, COG2, FANCF, SMARCA4, MYH3, TMEM33, HSPA1B, KPNA3, INPP5E, SOSTDC1, RBBP8, EWSR1, APAF1, DNAL1, COX8A

Column: 12920_2022_1306_MOESM3_ESM.xlsx-GO_gene_sets_used_in_the_GSEA-Unnamed_61
Caption: Additional file 3. GO and KEGG gene sets used in the GSEA
Genes (1914): PTP4A1, DNM3, JUN, SRF, F5, CNN1, SRPK2, SMG5, MKRN1, PRKG1, STIM1, CXCR4, FASN, MS4A1, ATCAY, TFCP2L1, SLC26A2, IFITM1, SPEN, DNAJB2, ZP3, LIMK1, DLX3, TNKS, RBPJ, LIME1, MAP3K7, PPP4R2, THG1L, TBX3, DYNLT3, FANCF, MNAT1, WNT10A, ARRB1, GFPT1, RIPK2, GPR101, BRD7, CSTB, THOC2, GAD1, NR0B1, USP35, WRN, CEP63, SDHD, RPL18, CPEB3, BLOC1S1, STAM, SNCA, PPARA, DSP, GDF9, BSCL2, TARBP2, BSND, GRIN2A, PORCN, PLEKHA5, NFKB2, GBP3, GADD45A, STEAP3, TERT, HMGA2, HRH4, PKLR, ADAMTS1, ALKBH1, FBP1, FGFR3, CPLX4, ING3, EYA4, CLCN7, FBXL13, WDR43, DHX37, MAPK11, DNAJA1, ILDR1, FES, TRIM8, LCP1, HLCS, SEMA3A, ARID1A, IGFBP7, CD28, GAS2L2, DRD4, CDC42EP4, FOXC2, IL5RA, SLC30A7, HSPG2, PSMA5, GPR161, ARL2BP, CMYA5, WDR45, RNF113A, TIAM1, GLS, GPX2, CUL3, RNASE2, CDC73, RGS17, IFT81, NSFL1C, HINT1, NUP155, COX8A, AOAH, TGFBR1, TWIST1, GFPT2, PCYT2, S100A8, TSC2, FFAR1, TIFAB, PIGL, B4GALT7, ATP7A, DBN1, PEX6, TXNRD2, MAK, GPR68, PSPC1, SLC11A2, TFPT, PPP1CB, IL7R, CLCNKA, CDT1, PEX26, CASP8, G6PC1, IAPP, KLC2, FNTA, ALG11, DNASE1, CASP9, GPC3, IFI16, VNN1, PLA2G3, DMWD, IRF6, RIPK4, CCNK, ABL1, CD36, PDE1B, CR1, EXOC7, FYN, TIMP1, KCNJ10, MTSS1, ARF4, PDK4, MAPK1, TRPM4, C4A, CCL4, LTC4S, POFUT1, HDAC6, PPP2R5A, RAPSN, NUP62, AIPL1, HSP90AB1, UNC119, USP44, RHOB, PDIK1L, CSNK1D, CCL19, KRT7, DNM2, CHD7, KDR, HECW2, GNRH1, MVK, CACNA1A, PCK2, PKP2, CAMP, PGM5, PRKAR2B, INS, PAM, STK4, SLC35D1, PSEN1, RPGRIP1, IL4R, LRRC8A, TPM2, GPC6, SPA17, CNP, FLOT2, PTRH2, COPS2, RAB9B, TGFB1, DRD5, SH3BP1, TSLIG3A, CSNK2A1, GRN, SLC7A7, GLS2, BAD, HSP90AA1, SGCB, PLK4, CAV3, APOBEC3F, SEMA5A, AFF4, RASGRP1, USP27X, PELO, SSTR2, KCNJ13, CLCN4, FTO, SMO, PLCB1, MVD, CD3G, ARHGEF19, SATB2, PTPN11, C11orf65, FBXO7, S100A14, MYH3, BDKRB2, SLC9A1, TMED9, SERPING1, PIK3CD, NR3C1, ATP13A2, ATP6V0D1, SMC3, RSPRY1, HSPA1B, ABCA1, TBC1D3, ALB, MASP1, PYCR1, FLI1, TRIT1, MAPK13, BAX, APOBEC3B, MTNR1B, ARHGAP30, TTL, ATP1A3, SEC23A, CHPF, ABCD3, SLC22A5, SHOC2, GRK1, MBTPS2, STT3A, SACS, HTR7, OVGP1, TM7SF2, CREBBP, AZU1, ROCK2, CYP7A1, ARFIP1, DCTN1, TXNL4A, ENTPD1, MND1, XCR1, SLC6A9, ADAM17, SYT7, ITGA4, ODAD4, MYO7A, SIRT5, BMPR2, ADCY4, PSMC1, SNX10, PIAS1, DCHS1, HSPB3, COX10, CDC50B, IMPG2, MYOT, SPTBN5, OSBP2, NPEPPS, ENG, SYK, DISC1, POLG2, F12, AMDHD1, NDUFS4, TRIM71, MDM4, EZH2, LCN2, NGLY1, SEC61A1, PMM2, ITGB4, TOP3A, BRCA1, NAGLU, CD9, TAF3, ABHD6, MGST2, TGFB3, POLR2K, AAAS, JAG1, ART4, NFATC1, HS6ST1, MRPS15, NVL, ACSL4, CDH1, BBS2, RAN, RET, STXBP3, EIF4E2, AKT1, VEGFA, MTMR14, PCNA, HTR2A, NTSR1, FOXC1, DENND1A, PIN1, CUL7, ACVR2A, PCSK9, SLC37A1, BBS7, TINF2, CORO1C, ST3GAL3, SERPINB6, SLC24A1, CFL2, TNR, FGF3, STX7, BGLAP, HRH2, CCDC8, NME1, DHX36, PARD3B, PLXND1, DVL1, FAS, PML, PPP2R1B, EEF1A2, PMAIP1, NDUFB8, COL11A2, CDKN2A, STAT5B, PSMD10, AIM2, CNN3, MSX2, TIAL1, IFT20, MYO1D, VPS29, CYP26C1, THBS1, HM13, IL1B, CABP4, CCR2, UBE2T, DGCR8, RAB27B, GRIN2B, SHH, ACACB, PARK7, TRPC7, PDSS2, FGR, GFI1, TSPAN14, IRX1, ACTN2, ACTG1, CASK, ATP6AP1, DAZ2, MKKS, ROCK1, SPTAN1, CRX, KLHL1, RYR3, SLC39A14, COL1A2, SNIP1, PSME1, TCOF1, CELSR2, SLC7A8, FBLN1, RUNX2, GAA, SCNN1B, G6PD, METTL3, TRAIP, TAF10, ADRA2B, WDR73, ANGPT1, MYH11, SYNE1, VPS4A, SDC1, EFNA5, NDUFV2, CRTAM, VDR, DYNLL1, SKI, ERCC2, SCCPDH, CA4, INPP5E, CRIM1, EIF2AK3, GDPD3, HLA-E, STXBP1, SYT12, PRKCE, CTDSP1, HIBCH, NPPA, THOC1, RAD23A, PYCR2, LPIN1, GPR15LG, DNASE1L3, ALOX15, METTL5, SLAMF1, PPID, GNL3, EPS8, ATG12, INSR, ARMC10, MYBPC3, FOXF1, SP2, TNFRSF1B, NBL1, VRK3, SNAP25, TYMS, NRBF2, INPP5B, COL5A1, NMD3, IL18BP, VPS13A, SLC2A8, TXN2, KCNJ2, HPS6, RAD51, CCL2, FRAS1, POLR3A, SLC6A12, RRM2B, VGLL2, HDGF, IRS1, FOS, SHANK3, C5AR1, MMP14, ECEL1, ICA1, KCNB1, MTPN, NF1, IQGAP1, RFC5, PSAT1, GTPBP1, HRH1, CACNB3, AKT2, NARS2, ELOVL6, CPNE3, CFI, AURKAIP1, UBE3A, IRF1, NCR3, GALC, DLL1, SH3GL2, CD1A, DYNC2H1, PDPR, MGMT, GTPBP4, COL12A1, SLC25A13, TAF1B, ATF6, PTX3, SLC25A34, CFD, FKBP1B, CXCL9, EDARADD, TCTA, SLC8A2, ADIPOR1, HUS1B, PEX19, OR4C16, APTX, GSTK1, PTGS1, NDUFV1, HAO2, CD2, CHCHD2, DLG4, RPS6, HPS1, JUNB, ENSA, MRPS11, LMX1B, FGF13, ARG1, CHMP7, CYP27B1, MUC1, MATR3, UBE3B, DEAF1, ERBB2, SLC4A1, ZMPSTE24, RAB11A, STK39, GDAP1, LCE1B, WNT16, AP3B2, BCORL1, DLAT, NSUN5, EXOSC2, CPT1B, PINX1, DUSP8, DTX3L, LASP1, GSK3A, RAD50, LDHC, PTCH2, CACHD1, OGFOD1, MCCC1, IFT54, ALKBH7, SLC6A4, YY1, FYCO1, RNF20, RPL39, UBE2B, SLC20A2, TMBIM1, HCK, DYNC1H1, IGHMBP2, TBL2, TNNT3, ANAPC1, BOLA3, IFT140, SLC9A7, TP53INP2, RARB, MMP2, NDUFA1, GPR137B, LMNB1, RHOA, HEG1, NDN, RABEP1, ATR, CNOT1, SHOX2, FARS2, PLA2G10, CAPN12, NUP107, FGF18, CAD, CSTF2T, IL1R2, RPL37, SH2B1, TXNL1, EGF, ARX, TMOD3, TRAF6, PEX1, ANKH, GHRL, DHODH, PPP2R5E, CD63, LCP2, WARS2, PRDM1, PDGFRL, RTN4, GABRG3, NPC1, GCNT1, COX7A2, GOT2, PCSK6, TFRC, NEDD4L, GNE, RPS3, HBB, ZNF683, DGKQ, NUP98, BANF1, RFWD3, MRPS22, NAGS, VAMP1, DYRK1A, HDGFL1, RNF180, RPS23, ITGB2, ALG1, MRPL35, BUB3, ADORA1, SART1, CDH15, TICAM1, TNFRSF10A, ALKBH5, TP53BP1, PISD, ITGB3, BLOC1S2, TRIM34, ACSL5, IPO11, MEGF8, PRDM9, ANKRD27, RIPK1, CDK5R1, ABCC3, PHKA2, ATXN3, IFT52, JPH4, RLF, SLC9A3, SIGIRR, F2R, MCTP1, UROS, IL18R1, GATA4, OR2F2, AP2A1, NLRP1, TTK, DHX16, PSAP, DENND2C, ZDHHC8, KRTAP26-1, KCNMA1, DHCR7, RPL31, ITPR2, SELE, MAP2K1, PSMA2, EP300, DAPP1, COL18A1, MTX2, LMOD1, RBM10, TALDO1, UBE4A, SDHA, PELI1, TAF4B, JAK2, ARL6IP1, RPL22, STK36, SH3GLB1, ST14, BLK, CEP55, BRSK2, FLCN, COG7, KCNK9, DET1, PLOD3, MITF, ALX3, SCN5A, LRRC19, COQ9, SEC61G, MAFB, HGD, NIT2, PLEKHA2, DIP2B, ABHD10, IKBKB, ACR, USP15, PDE4A, DIP2A, SF3B5, RNF8, DAAM2, CHRM3, PPARG, COG4, HSD17B1, HSPA1A, DKC1, SBF2, CNOT2, MBP, LRP1, RBBP6, TK2, PUM1, OFD1, LMNA, OR51F1, PAK3, CALN1, NTRK1, BDNF, LRP6, BCL6B, MAF, SOSTDC1, KIF13A, MAP2K4, CLCN2, PABPC1, PRKCD, RPS6KA6, RPS26, SFXN4, CD3E, SCARB2, ENO3, ATM, GP1BB, PKD2, PSMD8, XPO6, KMO, CLTCL1, TRPV2, SLC12A5, NCAM1, SFRP2, APOA1, IQSEC2, UGCG, AVPR1A, KLHL21, GYS1, ABCC6, GPR37, CCNY, SLC39A8, UQCRC1, GRIA3, CXCL12, TARDBP, S100A9, FANCE, GNPAT, TRIP6, TMEM64, NHLRC2, CBL, TREX1, HMGCL, MAN2B1, E2F7, SEL1L, USP46, PSMD13, MRPS28, GAS6, ARL8B, PHACTR4, GAL3ST4, MAPK14, COCH, SLC35D3, PF4, PARVB, HHEX, SLC29A4, IKZF3, HEXA, HIC1, SLC25A4, NEFL, MYLK, NIN, ADAMTS17, CTLA4, PSMB3, IGF1R, HSF1, SELP, PDPK1, SMARCA1, NF2, KL, LDB3, TMEM67, CCT5, TCF3, GHSR, MEFV, MAPK3, ARHGEF10L, CRB3, FUT4, RANBP2, AUTS2, ELN, DDX46, OVOL2, CBFA2T3, AGRN, PHF8, FRG1, HCFC1, ADAR, ICAM1, FASTKD2, BACE1, KIF7, PLEK, VIM, CRYM, LTBR, LAMP1, FZD2, DRD3, PNPLA8, PIAS4, GLI3, RALY, SYCP3, DYNC2LI1, PARD3, CNTNAP2, DICER1, RAB18, ELOVL4, CHMP2A, NPHP1, OAT, DDX6, STAG1, EGR2, FOLR1, RAD51C, CD34, PTPRS, CASP4, NLRP3, MRAS, DVL3, OGDH, NEK2, RARA, LACTB2, ARRB2, PFN1, SLC20A1, CCNF, DDX1, TNNI2, NLGN2, RAF1, GGCX, PPM1F, DPYD, ARL1, RPL11, SP3, BMP7, TCIRG1, CLASP2, HMOX1, ESRRB, RAB43, CFTR, HSD17B3, CNTN4, EGFR, PLA2G4C, CLSTN1, HIF1A, RPLP1, FASLG, RPL36A, GALNS, DPH1, PFDN4, TPP1, WDR26, NDEL1, MYO1G, RAB30, EXOC4, FUT7, RP2, ITGAV, KIF4A, BIN1, RGN, ISL1, CD74, FANCA, CTR9, MAP2K3, PTPN18, NTRK2, RPS27A, IDH3A, IFNG, OTUD5, NAP1L2, SLC25A11, SERPINE2, SLAMF8, POLH, BRAF, PRKDC, WDR37, PCSK1N, MUSK, TRIM68, CACNA1I, OPTN, NEDD4, MAT2A, IFIH1, MOSPD2, PROK2, NUP85, PIK3C2A, QPCT, DYNC1I2, TMEM107, CALM3, ARHGAP4, EIF2S1, ATP8A2, POMT1, NCAPG2, SCNN1G, RBBP8, CLDN18, P2RX7, PCBP4, RUSC1, HCRT, CKAP5, CNR1, VPS52, IGF1, XPA, FDPS, HLA-DOB, MAP2K6, MEIS1, PDE3A, KLHL9, CPNE1, NFE2L2, MTM1, ANXA1, SLC18A2, PTK2, LGALS1, STAT3, SMARCA2, BMF, KHSRP, RPS15A, PKHD1, HBA1, DKK1, POU2AF1, CHEK2, IL13RA1, SFPQ, PPP2R5D, ERCC5, TP53, TGIF1, KCNN3, WDR70, TCF4, NETO2, IL6R, FOXJ1, RSRC1, HMGB1, TGFB1I1, MDM2, ORM2, ABCD2, RRAS2, HAL, MYO9A, ZNF324, SMPDL3B, TPM1, DCN, SMOC1, DBNL, RPL7L1, TBC1D23, CCL8, PIM3, PTK2B, TLR9, PPM1B, GDI1, SEMA6D, FGFR4, TSEN54, TTLL9, FABP7, FSCN1, NDUFB11, FBN1, FBXO39, DHX33, DPP4, CLASP1, ARL6IP6, TRAF7, SLC5A5, NOTCH1, AP2B1, APP, TACSTD2, ALDH3B1, TAF1, MAD1L1, EGR1, REN, DDIT3, TNFRSF19, POLR2G, SLC30A6, ACOX3, FHL2, CFAP418, CSPP1, CASP3, SPTBN4, SLC22A16, SHMT2, IFT80, NTRK3, UBA52, MYEF2, COL6A3, LBR, ENPP1, DRG1, C9orf72, PBK, TRPS1, CHMP4A, OR10J1, PTGER4, DSC3, IL2RA, EPHB4, SMAD3, GABRB3, HLA-DRB1, NDUFA10, DPAGT1, DACT1, TSPO, CYP1B1, GML, AMBP, RAB27A, RELA, RDH16, C3, MRPS6, VAC14, TAS2R43, CXCL11, PIK3R1, LAG3, ARL3, PTEN, KYNU, CTCF, SETBP1, POLA1, APOC1, SLC39A4, DTWD1, TERF2IP, SIRT4, PHC2, DUSP19, PSMD12, TOP2B, DAPK1, DHX8, GPAA1, UPF3B, RYR1, SLC2A4, NDUFA9, SMPD3, MAP1A, SAMD9, SLC35B2, SLC7A3, PCCB, MCEE, FAT4, PPAT, PRMT1, SLC12A6, TSPYL1, PTPRC, BRF1, SMAD1, ZDHHC23, KCNK15, MCM5, LAMA3, CYP19A1, TNFSF15, GNAS, APLN, SMS, GAPDH, BCL2, ABCG4, TBL1XR1, AGTR2, LYST, PIGX, GATA1, BAZ1B, SIRT6, RAB9A, AKR1D1, DEFB1, RAB38, SCN4B, ATP6V1A, HTR2C, CAV1, GAS1, EXOC8, GPX1, BMX, CCND1, PRKAR1A, TLR8, PPIA, NFIA, PSMC5, MCOLN1, FADD, STXBP4, CD80, HLA-DRB3, SPTLC3, SYT11, CYP26B1, ST3GAL5, CHRNA3, LSM14A, CLEC7A, NPLOC4, PLK1, MUC20, HYLS1, RBM8A, RGS1, TNF, INSM1, KCNJ5, FXN, STX10, SLC38A2, ITPR1, IL12A, NDUFA3, MYB, CYP4A11, SLC5A8, PINK1, KRT18, NOG, CCL5, RNF43, CNOT6L, PDGFRA, SESN2, CTDSPL2, COASY, COL2A1, SIM1, DDT, TNC, EEF2K, EVPL, GEMIN4, GABRD, NPHP3, NOC2L, KLF1, HIRA, PLCE1, EIF2AK4, MORF4L2, JAM3, HS2ST1, TRPC4, SEMA3F, AGER, MYOCD, HESX1, TBL1Y, MLYCD, PTPN3, SAR1B, DHX38, RGS10, PSMB8, DTNA, MFSD8, ABRA, LYN, COX15, YTHDF1, HRAS, SLC43A1, MAN1B1, CTNNA1, HSPD1, ATP2B1, ZNF703, PRKAG2, MTFMT, AHI1, RSL1D1, COQ3, SLC29A2, PHF6, EDN2, CAPN3, PDE4D, HMX2, NEUROG1, PFKFB4, PHF20, EXT2, NR2F2, IL17RD, ALDOB, ATN1, MTA3, POLG, KLHL15, UBQLN2, GPI, CTSZ, COQ2, C19orf12, GNB3, SLC3A1, SPTBN1, AP2A2, CPT2, SERPINI1, NOTCH4, TERF2, CLEC2D, EIF2S3, ZBTB16, USH2A, PARN, NBN, MTMR4, ERCC1, NCOA3, COL6A2, BCL11A, GLP1R, LEPR, CYBA, AP1S2, GUSB, RPL27, ITGA7, ZAP70, TBK1, PDE6G, SAV1, ACVR1, PKD1, PPP2R5B, CRIPT, LHX1, AURKB, RPS14, MTA1, CCL3, TRPV4, SEPHS1, NFIX, TP53INP1, PEX13, MFAP5, WTAP, CDKL5, SYNE2, EEF2, PEX16, IBTK, S100A10, MYL2, IFNA4, IL23A, TCF20, DCTN5, RETN, RPS27, SMYD3, NKTR, EPHA4, AKAP10, TBCE, KLRD1, FBXW4, DHCR24, PPP3CB, P2RX4, INPP4A, EDA, NADSYN1, KRT6A, RAB13, CRH, CHFR, CEP192, SOAT2, PLA2G6, XRCC3, CAMTA1, GOPC, HELB, SHC2, RFXAP, GLG1, ATP1A1, MCF2, TNFRSF1A, MAGEF1, RPL26, DYSF, GTSE1, PIGY, HBA2, AGXT, LIPE, CCR7, NLN, INPPL1, PSME2, SOCS3, GP1BA, ALDH1A1, SLC35B3, GART, HADHA, CXCL10, EXOSC4, HMGN3, SLC7A6, CTNNB1, JPH3, LRP8, GDF5, PMVK, GSK3B, CTSG, MIB1, CACNA1D, CNTNAP1, DPP9, SERPINA1, SMAD4, PNKP, TYSND1, BGN, SNAP23, OPN3, NAPB, RARG, ZYG11B, LTF, NT5DC1, ANXA8L1, HEY2, EGR3, CLN6, RPS27L, TOR1B, GAN, PTPRJ, CHMP6, CSF1R, KDELR2, XRCC2, RHOG, NFKB1, FGB, ATP6V1E1, TMTC2, LEO1, OR2B6, EDN1, PIK3CB, GNAQ, LYZL6, STAC3, ALDH4A1, FZD7, RAB3GAP1, CD177, STAC, SPG7, ACTR8, PDGFB, ITGA1, NPHP4, MSH4, APLP2, CTBP2, GPC1, ATP8B1, PAK1, ARFIP2, ARL13B, KIR2DL4, PRNP, ITM2C, GSTO1, TSPAN6, SLC4A4, SDHC, KCNJ15, TFB1M, ARMC9, WNT10B, PPP1R15B, NFKBIL1, ALG14, UCHL3, PLA2G12A, MID1IP1, WWOX, IRAK2, JPH2, FLNA, KRTAP4-3, ASH1L, AKT3, LPGAT1, B3GALNT2, CACNA1H, PLAA, FOXE3, FKRP, ISG20, ACHE, CLEC4F, PLAU, TLR4, CYP2D6, HS3ST3B1, TCF15, FBXO31, WDR19, EIF2AK2, NEFH, NOS3, SCN1B, KIT, PTN, COL9A1, KIF22, SNPH, DOCK8, EPB41, TBX20, MKS1, HOXA5, CD47, GRHL1, NOTCH2, CRB2, MAML1, HSPA5, PUS3, PHEX, BMPR1A, VPS18, MX2, ESR1, SLC29A1, TSN, MAD2L2, NEK1, SLC7A5, WNT2B, FOXP1, DNAAF11, GPR35, PPIB, WNK1, BDKRB1, PIGN, THOP1, KIF21B, DLGAP4, MED12, DTL, PEX14, GUCY2F, BAIAP3, COG1, ZFP36L1, F11R, FGA, CRK, PEX10, POMGNT1, IDH1, IL4, SYT17, VASH1, PSMC3, GAB1, IL1RN, OGT, WNT7A, CTSB, ITGB1, FKBP10, SET, TG, CASP10, CCL13, CFHR2, AHSG, WFDC11, PPOX, NUP133, HYAL2, MPO, PHYH, KIF5B, STAG2, HLA-B, MME, ABCD4, MRPL18, TAF7, DPM2, RRAGD, STX17, ZNF513, HUWE1, ADRA1A, CBX5, RPS7, IL17RC, USP9X, POLR1A, LTBP3, TKT, SYNJ1, ANTXR1, LDB1, AUH, PDXP, FBXL5, CD44, ANKRD11, ARSB, DDX43, CAMK4, BCOR, RAP1B, HLA-DPA1, RNF133, ABCB11, DENR, FBXO5, ATP6V1B2, SDCCAG8, BRCA2, NR1H4, SOX4, SMG1, ALDH5A1, HMBS, NME2, NHERF1, GNAO1, TPK1, LGALS3, CCDC47, ERCC8, PHKG2, PRKD2, SKIC2, OBSL1, STATH, KLRK1, CAMK2B, SEMA3E, GDAP2, BTK, SLC4A8, DUSP3, PCDH19, SULT1A3, FANCC, DDX59, GBF1, DMPK, COL14A1, GOSR2, PHF19, TTLL5, LHX5, GATA3, PPP3CA, LCK, FANCM, WASL, OR1L8, DCC, LRRC8D, GTPBP3, SOD1, RBMX, HES5, MYOD1, IDH2, GAL, PRIM1, TRPC5, ACTN4, EFNB1, DUSP6, TSPAN12, PPP2R1A, P2RY6, CDA, OSBPL2, TRIO, SCRN1, TYW2, MSH6, NUP88, FH, MYO1E, PURA, PPP1R8, OPRM1, RDH14, PACS2, ADAM15, TBC1D24, ZC3H12A, SPPL2B, ZFYVE27, ATP6V0A1, MDK, KIF1B, XYLT1, REST, NOX1, DUOX1, TNNI3, MYD88, DUSP1, PPT1, SOS2, ATP6V0A2, TNRC6B, ALAS2, IL6, PRCP, POLE3, LSR, PDGFA, TBP, CTNNBIP1, NRP1, GCNT2, HERC2, FKBP6, CHST3, ERCC6, PIK3CA, NHS, DBT, CALCB, CLEC14A, ALG9, BAG3, DDOST, PDXK, DNAH1, SLC25A24, SQSTM1, KIF25, KPNA4, SPI1, DMD, STMN1, MRPS18A, TGDS, FGF1, LEP, ADAMTS10, DOT1L, SOCS1, NCF4, CPLX1, HACE1, EDAR, TBX18, CDK5RAP2, ALS2, MMP1, FOXF2, AGA, BIRC5, PLP1, RBCK1, KCNJ16, AMFR, TAOK2, NELL2, GSTM4, INPP5F, CTDP1, ACTB, NODAL, SLC9A9, ODC1, NCF1, NEK8, CHRNA10, PRKCA, PRF1, ZW10, CHRNE, DYNC1LI1, GBA1, OTUD6B, VPS13B, COG3, CDC42, CD2AP, GAP43, FTSJ3, JARID2, PDHA1, SLC9A2, DNAJC19, B2M, TAF6, SMARCB1, PSMA7, BLM, CDC16, SETMAR, ANK1, MSH2, NPM1, TNFAIP3, CFH, FANCL, GOT1, HADHB, TGFBR2, GANAB, FUS, OPRD1, LMTK2, RNF111, SNRPN, SSTR3, CHAT, COQ6, CLCF1, SCARB1, WNT6, MRPL12, ZBTB20, GRPEL2, ELK1, INSIG1, KCND3, CEACAM1, BCL6, SLC17A5, XRCC4, NSUN2, ECE1, SLCO2A1, PAX7
